Paper: PMC7867315
Source: Rummagene, which extracts columns of genes from supplementary tables. Genes are given as human symbols even where the study used another organism, and not in the table's order.

Column: cancers-13-00575.nxml--Protein
Genes (5): BRCA1, BRCA2, MLH1, PALB2, UIMC1
